Source: Rummagene, which extracts columns of genes from supplementary tables. Genes are given as human symbols even where the study used another organism, and not in the table's order.

Genes (1005): SCARB1, SPATS2L, GALM, SHMT1, ANTKMT, RPS6KB2, TSC22D4, RAB13, TCF7L2, PACSIN3, IDH2, PLOD2, HADH, NQO1, SLCO1C1, MGLL, SPTSSA, METRN, LINGO3, GLUD1, TRIP10, ZFAND2B, PTCD3, PSMB9, CIART, BGLAP, HSPA1B, OMD, CFAP95, CDH23, ARHGAP31, SLC71A2, CBR3, TMEM187, NXT2, IL17D, HMGCL, RBPMS2, CD4, PNPLA2, S100B, RASIP1, CHDH, DUSP1, ITGA7, PKMYT1, CHD1L, PRKCH, MPV17, GPR146, SLC18B1, TGFB3, ADRA1A, FLT1, MAFF, SGCE, SOD3, TNFRSF11B, FGFR3, ZCCHC24, NIPSNAP2, MSRB1, ZIC1, MBD2, MGMT, CRYL1, GPS2, RPS19BP1, MXRA8, GSDMD, MATN3, LEF1, EVA1B, CFH, SLC16A4, BEST1, MTM1, SPOUT1, SLC6A12, CPT1A, SLC6A1, MEGF11, NFE2L2, MMRN2, EMP3, NDRG2, TRIM22, CAV1, MTUS1, MFSD1, AFAP1L2, IGF2, NUPR1, APCDD1, NMI, TBC1D17, GLUL, LMNA, PHF10, GLYCTK, TMEM91, SMOC2, SELENOW, KDELR3, ABHD14B, SIVA1, GPR137, FBXO2, SULT1A2, ZNF680, SLC31A1, TLCD5, B3GNT7, AP3B1, HACL2, ARID5A, EDN1, WWTR1, RXRA, SLC50A1, KLF4, SLC49A4, TYSND1, FAM89A, TXNDC11, MT3, GPRC5C, RHPN2, GPR39, MT2A, PCK2, S100A13, HSPB1, PTGDR2, RERG, GLI1, MAPK4, DTX2, ENG, ZBTB7B, IRF1, GPR137B, PYGM, FZD6, SCAMP4, ECI1, IFITM1, ROMO1, IL33, COX5B, ALDOC, HIC1, SDC4, IRF9, SERPINB1, DIPK1C, NRARP, NDUFB10, PEX11G, ECH1, GPR108, HAPLN1, RENBP, CTSA, MT1M, FOXQ1, RANGRF, ACADM, NDUFS3, TNFRSF1B, CSRNP1, ECHS1, ISG20, RAB28, CLU, FZD10, SOX17, TLR4, RNF181, TAP2, ANXA5, CD99, PDZK1, WWOX, COMT, VASN, VAMP8, COQ10A, BAD, RBMS3, SOX18, SHARPIN, TM7SF2, MRPL54, CD34, SRARP, VEGFB, AKT2, BLOC1S1, FHL5, FDXR, GADD45A, ALPL, SOX13, AXL, NDUFA2, PGCKA1, COPS9, TADA3, ECI2, RMDN1, TECR, TMEM176A, MMP28, DDO, HMGN5, NRN1L, COL16A1, SYPL1, TMBIM6, C16orf89, PDE5A, STOM, C15orf61, PARD6A, ACSBG1, PLCB3, GATM, HLA-G, SRPX, LAMC3, TIE1, ISCA2, SGCA, TCTN3, SCPEP1, PRSS23, SLC1A2, GEM, ADGRA2, SPACDR, CYBRD1, HAP1, NINJ1, PIEZO1, RAB34, JUN, ATP1B2, APH1B, NAA60, NT5M, MB, RGN, FGFR2, MAPKAPK2, CCNP, CCDC80, UBXN6, MLC1, CXCL8, IMPA2, NTSR2, BRINP3, TAGLN2, SHKBP1, HSPA1A, KRTCAP2, SYNJ2BP, C22orf39, FAM107A, FIBIN, S100A8, HADHB, HMBS, LGI4, AQP4, NICOL1, MID1IP1, PPP1R1B, PON2, ATP1A2, POMGNT1, ACAA2, SOCS1, RHOC, PSMB10, LIX1, PYGL, KAT2B, MRO, KCNJ16, BACE2, ZNF688, UQCRQ, SLC39A13, TPRA1, ARSF, HIBADH, ADM, PLAAT4, PAQR6, SNX33, CSF1, XAF1, CA4, HSD17B8, ZNF467, HEYL, PDLIM2, TMED1, PLCD3, ATP6V0E2, SDC2, GHDC, LGALS3, OGFOD2, GPR37L1, APOLD1, MT1F, SOX21, TXNL4A, RIN3, LCNL1, BTBD17, JDP2, COBLL1, CYB5R3, MOV10, MOCS1, EPAS1, SRI, SAMD11, ITGA6, MAGT1, CAVIN3, HSPA6, MOB3C, ZFYVE21, BCAR3, APLN, BBS2, GLUD2, MIEN1, S100A12, DDIT4, FMNL3, YIF1A, FXYD1, HEXIM1, FBXO36, C11orf71, ACBD7, STK33, CDKN1A, ANGPTL4, ITIH5, NPC2, RHOA, IFRD2, PREX2, MT1HL1, GNG5, SERPINE2, NPL, CAVIN2, TMEM254, ORMDL2, C2orf72, RHOB, KLF2, FBXO6, ASPSCR1, ATPAF2, NFATC4, SOCS3, ALDH2, WLS, SLC7A11, MZT2A, NUCB1, DIO2, SUSD2, PTDSS2, ACSS1, CLMB, TIMP1, HLA-C, EPHX2, GAS6, NR2E1, HSPA12B, STK17B, HLA-F, TPRN, FRZB, TXNRD2, RNF43, HBD, MYO6, CDKN2C, LHFPL6, ATG4D, ABHD11, FOS, KEAP1, TMEM45A, TST, SMAD6, C19orf53, EDNRB, CERS4, AQP5, CARD19, C19orf25, RER1, NUDT8, S100A11, GLDC, TMEM100, TGFB1I1, STOX1, RDH10, VWF, ZIC2, JUNB, CNN1, MARVELD2, TREX1, HIGD2A, SNTB1, ALDH7A1, EFEMP1, RGS9BP, HSPB6, EYA2, ZFP36, PDGFB, DNAJC4, SLC6A13, LSM10, AAMDC, RILPL2, CFLAR, NKAIN4, EHD2, G6PC3, EPHX1, PDLIM3, GPNMB, SERPINB6, MRPL24, CSTB, RUBCNL, FIS1, KANK3, ANGPTL1, RSAD2, PSENEN, PLA2G4C, BMP7, RAMP1, ZNF358, ADAM15, MMD2, MATN2, BDH1, COLEC12, ST6GALNAC4, GUK1, TENT5A, ADD3, COL5A3, BCAM, TSR3, EMC9, PIK3IP1, ALDH1A1, SMO, SIK1, CCDC121, PARP9, SLC13A5, COG2, PXN, GAMT, SPARC, PLPP3, COLEC11, SHMT2, NFATC1, COPZ2, TTC38, ELK3, CAVIN1, ROBO4, SNORC, COL20A1, TGM2, FBLN5, MT1X, CDK2AP2, MT1E, TNS3, TEDC1, STING1, MZT2B, RABL6, MXD4, IFITM3, GPR17, SIPA1, C1QTNF1, POLR2J, GBP4, CARMIL1, SLC52A3, CXCL11, NR1H2, GNG11, SFXN5, PMP2, CEBPD, LGALS1, PLEKHB1, AIF1L, EFEMP2, ZDHHC1, RILPL1, CCN1, ROM1, A1BG, ACADS, AKT1S1, HSD17B14, AGT, PARP10, SNAP23, BTN2A2, POLD4, NAXE, PPIC, TIMP4, TMEM51, TMEM256, DDIT4L, ALDH1L1, HSD17B4, SCUBE2, C1orf54, CSRP1, BTG2, MSX2, SPATA20, PEPD, GRN, CAPG, BMPR1B, CD44, SLC38A11, NDUFA13, PLEKHO2, PSKH1, TMEM161A, RRBP1, PECR, DEPP1, HDHD3, TNFRSF12A, ITPKB, ALDH4A1, BMP1, SLC2A1, RPP25L, S1PR1, NOSIP, KCTD18, ALDH9A1, NDUFB2, NEXN, CPE, HIF3A, NAXD, FOXC2, CYSTM1, WDR45B, ETFDH, NACC2, MAP3K6, SPRY2, DHX58, RILP, DOK1, PLSCR4, TOB1, RGCC, SWI5, GADD45GIP1, ADHFE1, CTSF, SERF2, ZIC3, IL17RB, IFI44L, GPSM2, KCNIP1, DBI, TRIM8, COQ9, TMEM129, PDLIM5, PRELP, NT5C, LRRC32, HRC, RNPEPL1, BBOX1, RGS20, TPCN1, GJB6, ASRGL1, GRIN2C, CRTAP, ALG3, HEPN1, GJA1, CHAD, PKN3, SLC1A3, MRPL23, C1QTNF3, MT-CYB, STK11, CYBA, GJA5, DUSP15, TJP2, GSTM3, ADCY8, ADGRF5, SPATA6, CMTM7, CYP2J2, SGK1, PIGV, PLPP4, BAG3, ESRRA, ENOSF1, PLOD3, DES, GPC5, PLSCR1, ARHGAP42, MINDY1, UBTD1, UBL4B, HEY1, ZDHHC12, SEMA3G, SUOX, TMEM208, SUCLG2, BAK1, PLN, C1QTNF5, PTGR2, FBXO8, ATRAID, PWP2, NDUFC1, CD302, EMP1, RANBP3L, TNNT1, LRRC51, TMBIM1, GPR4, DAB2, HSDL2, TMEM147, SLC15A2, MSRB3, MLYCD, SCARA3, BMP6, MDFIC, RAB31, H1-2, GMPPA, CHST12, ECM2, FAM167A, SSPN, GPSM3, ARHGAP24, ADA2, GATD3, REEP3, TSLIG3C, HEPH, MERTK, FAM117A, UCN, RAPGEF3, HHIPL1, CD320, OCLN, NLRX1, ETNPPL, TMEM179B, DCN, KDSR, SDS, RGS3, USE1, IRAG1, KIF19, RFX4, CDK2AP1, CALD1, TAP1, NET1, CD63, SLC9D1, F3, CAT, FOXF2, HLA-B, ZFP41, SNX5, PSAT1, ABHD3, RHOD, PLTP, THBD, ABHD16B, PLEKHF1, RFTN2, HEXA, BLVRB, ETFA, PPP1R3D, SLC44A3, ALDH3B1, ALG12, MLST8, B3GALT4, MAOA, MMAB, MT1A, TSPAN12, MSI2, IER2, EGLN3, LYZ, ABHD5, REEP4, CCDC85C, IFI35, TAPBPL, TMEM176B, SLC9A9, CHLSN, DCXR, SFRP4, SPARCL1, FGL2, AUP1, LYPD1, HES4, MYL12A, GGACT, FOXF1, RIDA, TEX264, SUMF2, ACAA1, MED11, CLDN5, CHCHD5, PERP, CAV2, GDF11, SLC22A6, TINAGL1, SLC10A3, FABP4, EHD4, ALDH6A1, DBX2, COL27A1, KANK2, L3HYPDH, CDC42EP5, FGF2, CD81, TNS1, ANXA4, HEY2, UCK1, COL18A1, METTL25B, GASK1A, TMEM134, IFIT2, ABHD4, DNPEP, CASKIN2, CDH5, CYB561D2, SULT1C4, NR1H3, MIB2, DRC8, FCGRT, TRAM1, PGM1, SLC16A3, TMEM222, UBAC1, CD82, CCND1, RXRG, SLCO2B1, TGFB1, SMPD2, MGAT1, TIMP3, PDE3A, ZNF600, CTSC, MSX1, ETHE1, NDP, DNAJB12, ETV4, PPP1R3G, NT5E, ASIC4, FOXC1, CASTOR1, EMILIN1, PXDC1, WIPI1, ENKUR, SLC20A2, HLA-E, TMT1A, SLC25A35, PLOD1, RELL1, MRPL20, AAMP, PHF11, SAPCD2, TGFBI, IFITM2, OAS3, SLC4A4, CPLX3, FUZ, WFDC1, BCAN, GPER1, CYB5A, CXCL1, RGS16, NKD1, ORAI3, AK3, TMEM170A, GADD45B, CALCOCO2, GPR143, RAB1B, IGFLR1, GRIK4, ADI1, CSPG4, PPP1R35, SERPING1, FAM43A, MGST1, AKR7A2, PPP1R3C, DNAJB1, SYDE1, ARSA, MGP, PLD2, A4GALT, HEPACAM, SLC44A2, ATP10A, TGFBR2, CKB, HSPB2, ZNF575, HES5, PBXIP1, WFIKKN1, PTGDS, IRF2, WBP1, LEPROT, MXI1, LRP4, ZFTRAF1, FSTL3, RFXANK, NMB, AIFM2, FGGY, JMJD8, VAX2, CYYR1, NR4A1, NEK6, GNLY, TAFA5, PDE7B, MRPS14, BDH2, SLC25A28, SERP1, HIBCH, DAZAP2, PLEKHH3, COMMD4, ZIC4, HMOX1, SLC35H1, IL32, EMX2, MT-CO2, HBB, ANKRD13A, HTRA1, EIF4EBP3, UQCR11, TCIM, PLBD1, THAP7, MTX1, IVD, GLIPR2, IL17RA, REX1BD, GRAMD2B, ZBTB47, TMEM175, ANP32E, FTL, KANK1, PEX10, TRIM21, DAD1, P4HA1, DECR1, ZDHHC4, TNFRSF14, DDIT3, H2AJ, CASQ2, TBX2, OAS2, CMC4, CLEC2B, THSD1, CXCL10, LRP10, DERA, VSIR, PTPMT1, ANKRD35, NFKBIA, JUND, PSMB8, OLFML1, TCAP, WIF1, LYL1, SDR39U1, RGS1, CTSH, DENND2B, FLI1, NWD1, ATP6V0E1, S100A9, RASSF4, PRMT2IP, GLMP, FGFRL1, PLAT, LAMA2, CTDSPL, KLF15, ENDOG, RARRES2, NRL, GGT5, ILK, MRGPRF, RNH1
Column: 12031_2015_641_MOESM9_ESM.xls-Sheet1-Module32

Genes (1011): IFI35, ZIC2, TLCD5, CDH5, TNFRSF1B, PLSCR4, CD63, PPP1R35, CHCHD5, RHOA, JDP2, BMP7, B3GALT4, TSLIG3C, RAB28, GPNMB, ALDH4A1, SLC6A12, BEST1, TMT1A, ALDH6A1, NUCB1, HEY2, TPRA1, GATM, TMEM91, RPP25L, DIPK1C, CD320, CDC42EP5, GGT5, NMI, OGFOD2, CAV1, IER2, EMP1, S100A8, ANXA4, TMEM187, ZFTRAF1, TMED1, SGCA, ZFAND2B, RXRA, PIGV, ARSF, ADCY8, CD99, TMEM51, GPR37L1, DAB2, TGFBR2, PTGDR2, ECI2, SLC6A13, METTL25B, JUND, CFLAR, MT1E, PLCD3, ACAA1, GPRC5C, GNLY, RGS9BP, PLOD3, GBP4, ILK, ATP10A, SERPINB1, LSM10, EDN1, FAM107A, C15orf61, RUBCNL, VASN, KIF19, ASIC4, LEPROT, CTSF, PWP2, GPR137, RFXANK, USE1, PTDSS2, CPLX3, FMNL3, COL5A3, PLOD2, SLC35H1, CMTM7, HADHB, TRIM21, HEPACAM, HEY1, GADD45GIP1, TINAGL1, RNH1, LINGO3, AXL, FOXQ1, WLS, TREX1, CYYR1, RHOC, AIFM2, SLC2A1, DDIT4L, KRTCAP2, PHF11, PERP, MRGPRF, COQ10A, ITIH5, TXNDC11, MRPL54, ZIC1, PSMB9, TENT5A, FHL5, EMP3, EPHX2, CYBRD1, GLUD1, DNAJB12, TMEM208, NXT2, BDH2, DNAJB1, MRPS14, SGK1, MXD4, SLC25A28, PKN3, PACSIN3, SHARPIN, PCK2, HIBCH, NPC2, ST6GALNAC4, SUOX, GPR39, ADM, SELENOK, DTX2, IFITM3, ALDH1A1, RNPEPL1, KLF15, C1QTNF5, BDH1, GDF11, HBB, SPRY2, NWD1, SRPX, MIB2, CSRP1, MYL12A, COL16A1, PRSS35, KAT2B, FIS1, FAM43A, SDC2, ACADS, SMAD6, PREX2, RMDN1, NDRG2, TAP1, TMBIM1, MLST8, TSC22D4, LCNL1, MSI2, PXN, HEXA, LAMC3, YIF1A, NAXD, HLA-B, CCN1, C2orf72, RNF181, BCAN, ARID5A, COBLL1, EHD2, NFE2L2, PARD6A, BTG2, TNS3, NPL, AP3B1, MGST1, PDLIM3, ADRA1A, FBXO8, LHFPL6, VSIR, GSTM3, ROBO4, ADD3, PTGR2, SIK1, MAOA, CSF1, TPCN1, AK3, SAMD11, HEYL, TIE1, APLN, UBXN6, SLC31A1, PRKCH, ITGA7, GAS6, CD82, ADAM15, SHMT1, HEXIM1, EVA1B, WFDC1, PEX10, TJP2, TRIP10, IRF9, HMOX1, FAM167A, TMBIM6, TRIM22, ECHS1, SHMT2, FSTL3, RASIP1, TECR, PDZK1, TLR4, TCIM, NACC2, IL32, MYO6, HAPLN1, MMAB, RNF43, ABHD11, SMOC2, IFITM2, ANKRD13A, RASSF4, KEAP1, ISG20, ADI1, PAM16, ZFP36, BRINP3, SPATA24, MRO, LAMA2, ZDHHC1, PLCB3, NR4A1, ETFA, EMILIN1, RBPMS2, C11orf71, BAD, SLC9A9, HSDL2, ZFYVE21, TGFB1, HMGN5, CYB5A, GPSM2, TAPBPL, WWOX, F3, NFATC1, PYGM, TGFB1I1, DBI, GADD45A, NFKBIA, RRBP1, NT5M, RAB13, GPS2, MAP3K6, ANKRD35, NAA60, PTCD3, ENDOG, MERTK, MGMT, CAPG, CYB5R3, ESRRA, MATN2, S100A12, MSX1, VWF, DRC8, DENND2B, RAPGEF3, CDK2AP2, IFITM1, HAP1, MXRA8, MT3, ADGRA2, NDUFA13, RAB1B, MMD2, JUNB, RAB31, NDUFS3, CXCL11, SPATA20, WIF1, ZDHHC4, BBOX1, ADGRF5, APOLD1, HIGD2A, AIF1L, EGLN3, ENG, SOX18, DERA, THSD1, ZIC3, PPP1R3D, B3GNT7, FGGY, KANK2, OCLN, MTX1, NFATC4, SRI, LIX1, ACBD7, HIC1, CSTB, SLC44A3, PSENEN, FAM89A, C1orf54, ANXA5, NOSIP, AKT1S1, TMEM147, CYB561D2, NT5C, UBL4B, LYL1, TMEM256, ACSBG1, EFEMP1, GEM, ALPL, ZNF358, NIPSNAP2, PLBD1, SLC18B1, SLC1A2, S100A9, GLUL, GPR4, PDGFB, AQP4, NINJ1, PLEKHO2, CALD1, TST, THAP7, MATN3, CHLSN, PEX11G, RFTN2, GRIK4, IL17RB, LGALS1, COX5B, KDELR3, TAGLN2, DAZAP2, FRZB, S100A11, CRTAP, SUSD2, DUSP15, OAS3, RILPL2, ZCCHC24, SLC1A3, REX1BD, AAMP, ALDH1L1, CRYL1, COPZ2, SMO, CARMIL1, RHPN2, S100A13, IGFLR1, GASK1A, ATRAID, HSPA1B, ATP1B2, PLOD1, NR1H3, AKR7A2, BMP6, TCTN3, BTN2A2, RERG, RENBP, MPV17, PDLIM5, PLAT, GPER1, FOXC2, TGM2, KCNJ16, BMP1, MTUS1, MIEN1, HSD17B14, ALG3, EMC9, CPQ, AGT, MOB2, GLDC, H1-2, NRN1L, PRMT2IP, MRPL24, ABHD16B, FZD6, UQCRQ, MBD2, TSR3, OAS2, CNN1, PLA2G4C, COLEC11, STK33, ALDH3B1, CCDC121, SIPA1, GJA1, SERPINB6, FGFRL1, SLCO1C1, SYDE1, FCGRT, HSPA6, DUSP1, ORMDL2, HBD, FTL, COLEC12, RGS20, TEX264, SCUBE2, CLDN5, PIK3IP1, PPP1R3C, UCN, DCN, ZNF600, MEGF11, CASKIN2, MGAT1, RAMP1, FIBIN, MT1M, MRPL23, NTSR2, NDUFB2, HADH, ABHD5, TMEM222, SLC49A4, NDUFC1, CCND1, G6PC3, BACE2, PLEKHH3, SWI5, MLYCD, SOCS1, JUN, LYZ, DEPP1, MSRB3, SERF2, WBP1, DNPEP, ELK3, TMEM35B, CAVIN3, ZBTB7B, SHKBP1, CDH23, CCDC159, SNTB1, JMJD8, PLPP3, CHD1L, HLA-C, SNAP23, FAM117A, CD4, HSPA12B, SULT1C4, MOV10, GPR143, ANGPTL4, DNAJC4, PECR, TMEM161A, SPARC, CHST12, MSX2, PAQR6, THBD, PXDC1, IL17D, SPATA6, DBX2, TIMP4, MXI1, C19orf81, ASRGL1, TSPAN12, OMD, ECM2, SLC44A2, SERPINE2, PLEKHF1, EIF4EBP3, REEP4, SRARP, SOCS3, HES5, REEP3, C1QTNF3, FOXF2, UCK1, PLAAT4, SIVA1, MID1IP1, AQP5, L3HYPDH, CTSH, COQ9, FLT1, ADA2, MDFIC, MZT2A, TMEM45A, CXCL1, C16orf89, DES, CARD19, PYGL, MAFF, SCPEP1, TMEM179B, RGS1, NUDT8, EYA2, EPHX1, PTGDS, CCNP, SLC50A1, HIBADH, BLVRB, VEGFB, HMGCL, COMT, SGCE, PBXIP1, CCDC80, TXNL4A, AAMDC, SLC4A4, ANP32E, HLA-E, STOX1, CAVIN1, AFAP1L2, CAV2, CYSTM1, PLN, HSPB1, POLR2J, CASTOR1, ROMO1, ZFP41, SSPN, SCAMP4, MFSD1, CHDH, C19orf25, HTRA1, COPS9, CTDSPL, CBR3, ETNPPL, CTSC, MT1F, TTC38, IRAG1, GATD3, KLF4, ZNF680, NDUFA2, LGI4, NEXN, DDO, RHOD, MSRB1, SULT1A2, TRIM8, FGFR3, PDE5A, ECI1, SFRP4, KANK1, SLC20A2, TRAM1, FUZ, LRRC32, SLC16A3, GSDMD, PSMB10, CD302, PMP2, MARVELD2, ATPAF2, FGL2, CXCL8, TOB1, PLSCR1, ALDH2, PPP1R3G, HSPB6, HSPB2, GPR17, SLC6A1, DECR1, SEPTIN2, NR2E1, FOXC1, TBC1D17, UQCR11, MGP, PNP, CYBA, GNG5B, PSMB8, EHD4, SLCO2B1, FLI1, CFH, CERS4, NEK6, SCARB1, STOM, TAP2, LMNA, POMGNT1, S1PR1, IFRD2, GNG5, FBXO6, ISCA2, CAVIN2, RHOB, ZDHHC12, HSD17B4, ABHD14B, POU2AF3, COL20A1, CA4, EPAS1, MAGT1, C22orf39, SDR39U1, ZNF467, SPTSSA, DDIT4, PNPLA2, EMX2, COL18A1, NDUFB10, DDIT3, NQO1, SLC71A2, SPARCL1, TMEM134, ATP6V0E1, GRAMD2B, FOS, AKT2, CSPG4, C1QTNF1, SUCLG2, RFX4, HES4, LYPD1, TYSND1, SELENOW, SPATS2L, TMEM175, MED11, NET1, SLC52A3, GLYCTK, NKAIN4, FBXO2, MT2A, RGS3, RANGRF, SNX5, CAT, SUMF2, GLIPR2, IL33, CMC4, TXNRD2, SLC16A4, DAD1, MMRN2, CD44, PDE7B, DCXR, NKD1, BLOC1S1, TADA3, GPR146, RIDA, NT5E, SDC4, ABHD3, KLF2, ROM1, GPSM3, ANTKMT, TNNT1, PIEZO1, MGLL, CALCOCO2, BGLAP, VAMP8, RER1, GHDC, TMEM176B, GMPPA, TMEM100, FTH1, TIMP3, CPE, MOCS1, PLTP, LRP10, MRPL20, TIMP1, ETFDH, OLFML1, TNFRSF12A, TMEM129, ETV4, GRN, PRXL2A, BAK1, SOX17, IFI44L, TNFRSF11B, SLC22A6, ALDH9A1, SLC15A2, FDXR, PLEKHB1, NRL, PSAT1, CLMB, PARP10, CEBPD, CSRNP1, TMEM176A, PARP9, SFXN5, HHIPL1, A4GALT, PGCKA1, PROB1, SOX21, FGF2, POLD4, MINDY1, HEPN1, IMPA2, SLC9D1, MT1A, NAXE, FBLN5, RPS19BP1, ANGPTL1, ORAI3, ALG12, GPR108, HSD17B8, TNFRSF14, HRC, RDH10, HLA-F, PEPD, GADD45B, ALDH7A1, TNS1, IL17RA, FGFR2, XAF1, UBTD1, SAPCD2, ENKUR, WIPI1, VAX2, COMMD4, BBS2, APCDD1, IRF2, GLI1, FABP4, A1BG, SPOUT1, NRARP, NUPR1, HACL2, ZNF688, SPACDR, SLC13A5, MT1X, IVD, RIN3, GRIN2C, SEMA3G, LGALS3, PGM1, RELL1, SLC39A13, ZIC4, FMC1, COL27A1, NMB, P4HA1, RAB34, SERP1, ADHFE1, STK11, COG2, PON2, IDH2, MAPK4, SCARA3, WDR45B, MTM1, PHF10, TAFA5, RANBP3L, DOK1, RBMS3, CTSA, MLC1, MAPKAPK2, CLEC2B, ACAA2, HEPH, TPRN, CDKN1A, GUK1, PPP1R1B, APH1B, SOD3, AUP1, GJB6, SNORC, GGACT, IRF1, KCNIP1, GPR137B, RILP, PLPP4, BAG3, CKB, GLMP, SOX13, PDLIM2, DHX58, PSKH1, LRP4, PLD2, STING1, ATP6V0E2, EDNRB, TCF7L2, PKMYT1, CDKN2C, ACADM, METRN, ITPKB, ARHGAP31, CLU, ACSS1, TM7SF2, BCAM, RPS6KB2, GAMT, RARRES2, NDP, RGS16, ASPSCR1, GALM, CXCL10, RGN, SYPL1, BTBD17, SLC10A3, HIF3A, ETHE1, SYNJ2BP, PPIC, SMPD2, RXRG, CDK2AP1, MB, RGCC, ECH1, ALDOC, CFAP95, WWTR1, CASQ2, GLUD2, DIO2, MZT2B, HDHD3, GNG11, TMEM170A, FBXO36, ZNF575, IFIT2, CYP2J2, TBX2, RSAD2, TGFBI, ENOSF1, CPT1A, SNX33, EFEMP2, CD81, BCAR3, TCAP, ATG4D, PTPMT1, WFIKKN1, GPC5, SLC7A11, NLRX1, SERPING1, CHAD, ABHD4, HLA-G, LEF1, TEDC1, SLC25A35, STK17B, S100B, C19orf53, SDS, RILPL1, ARSA, ZBTB47, IGF2, RABL6, CCDC85C, BMPR1B, KCTD18, HSPA1A, PRELP, SLC38A11, ARHGAP24, FOXF1, FZD10, UBAC1, MOB3C, ATP1A2, PDE3A, KDSR, NICOL1, NR1H2, SLC51B, CD34, ITGA6, TGFB3, CIART, KANK3
Column: 12031_2015_641_MOESM9_ESM.xls-Sheet1-Unnamed_64

Paper: PMC4644211 (part 11 of 11)
